Paper: PMC8821172
Gene lists read by software from the paper's tables and supplementary files (Rummagene). Names were converted to human gene symbols, whatever the organism studied; row order is not kept.

Column: DataSheet_1.xlsx-Sheet1-gene
Caption: repositories. The names of the repository/repositories and accession number(s) can be found in the **Supplementary Material: Data sheet 1**  Gene list for genomic alteration analysis  Click here for additional data file
Genes (27): ARID1A, ASXL1, ATM, BAP1, CD274, CYLD, EGFR, FGFR3, H3-3A, JAK1, KDM5A, KEAP1, KMT2D, KRAS, MAPK1, MDM2, MYC, PBRM1, PIK3CA, POLD1, POLE, PTEN, RAD51B, RB1, SMARCA4, STK11, TP53

Column: Table_1.docx-0-Genes_whose_expression_levels_correlate_positively_with_CPS_levels
Caption: . The detailed markers that positively and negatively correlated with CPS are illustrated in **Supplementary Table S1**  Differently expressed immune-related markers based on CPS levels  Click here for additional data file
Genes (9): HLA-DRB5, IFNA5, IFNGR2, IL10RB, IL11RA, PPBP, TGFBR1, VEGFA, XCL1

Column: Table_1.docx-0-Genes_whose_expression_levels_correlate_positively_with_CPS_levels_1
Genes (15): CCL17, CD58, HLA-DQB2, HLA-DRB5, IFNA5, IL10RB, IL11, IL18, PDGFD, PDGFRA, PPBP, TGFBR1, VEGFA, VTCN1, XCL1

Column: Table_1.docx-0-Genes_whose_expression_levels_correlate_positively_with_CPS_levels_2
Genes (19): CD70, CSF2RB, IFNA5, IFNGR2, IL10RB, IL11RA, IL1R1, IL20RA, IL20RB, IL23A, IL27RA, PPBP, TGFBR1, TNFSF13, TNFSF18, TNFSF4, VEGFA, VTCN1, XCL1

Column: Table_1.docx-0-Genes_whose_expression_levels_correlate_negatively_with_CPS_levels
Genes (9): CCL26, CSF2, EPOR, HFE, IL34, IL6R, PDGFA, PDGFRB, VEGFB

Column: Table_1.docx-0-Genes_whose_expression_levels_correlate_negatively_with_CPS_levels_1
Genes (13): CCL28, CSF2, EPOR, HFE, IFNB1, IL17RD, IL34, IL6R, PDGFA, PDGFC, PDGFRB, TNFSF18, VEGFB

Column: Table_1.docx-0-Genes_whose_expression_levels_correlate_negatively_with_CPS_levels_2
Genes (17): BTNL2, CSF2, CXCL2, CXCR4, EPOR, FAS, HFE, ICOSLG, IL34, IL6R, PDGFA, PDGFRB, TGFB3, TGFBR2, TNFSF15, VEGFB, VEGFC
